Paper: PMC8646091 (part 3 of 3)
Gene lists read by software from the paper's tables and supplementary files (Rummagene). Names were converted to human gene symbols, whatever the organism studied; row order is not kept.

Column: Table_5.xlsx-DC-Gene_ID
Caption: Click here for additional data file
Genes (464): LAMP1, RCAN1, S100A13, CLCA1, GALNT3, CIST1, PLAUR, CLDN4, PGC, CDKN1C, ALDH1A1, OSM, THBS1, TMEM54, PLEK, EXPH5, CENPE, TNFRSF18, S100A4, IL7R, FMN1, LY75, PLPP2, CD68, TCF4, ARHGAP21, BLNK, JUNB, DNASE1L3, AFDN, ARHGAP18, SGK2, IFIT2, SPATS2L, PYCARD, C1QC, VSIG1, EMILIN2, CKB, XCL2, CDH1, ACP5, EVPL, TJP3, KRTCAP3, PLS1, KCTD14, GKN2, FLNB, TFPI2, WFDC2, GSN, GCNT3, TUBA1A, CLIC2, RHPN2, VCL, BCAS1, PPP1R14A, AGR2, TMPRSS2, GHRL, LGALS1, SELENOP, ARAF, IFI6, CLDN18, ERRFI1, PPARG, BHLHE40, IER3, BCL2L15, ZNFX1, ADAM10, GPM6A, PLLP, LAMB3, CD83, UBALD2, PERP, S100A12, S100A5, TOP2A, PKIB, IGFBP3, CREB3L1, UPP1, ID1, SDS, PTX3, CD9, PSMB5, EPHA2, VPREB3, LIPA, STARD10, LDHB, CAPN8, RGS18, STOM, PTPRF, TM4SF5, CNRIP1, FSCN1, PLK2, TAMALIN, OXT, TNF, VNN2, CKAP4, CD86, TIMD4, BPI, NET1, SAA2, CLEC4E, ITGA6, TSPAN1, AHNAK, ALAS1, CA2, SQOR, NAPSA, LIMA1, GLIPR2, BAIAP2L1, SRGN, KLF4, CD40, CKMT1A, TNFSF15, LGMN, CXXC5, PIM3, BRI3, CFP, FLT3, GZMA, SERPINH1, DUSP1, CDKN1A, FHL2, NKG7, SLC44A4, CD24, CCL5, AIF1, SGK1, DUSP6, EGR1, HSPB1, ARHGAP5, SLC1A5, PLTP, TFF2, SYTL2, BCL2L14, PDZK1IP1, SPTBN1, FABP7, ZNF366, KLF5, RGS10, UGCG, NOSTRIN, NFKBIZ, HOPX, SMAGP, PDLIM1, CFI, RASEF, LGR4, RAP2B, IFNG, CHI3L1, FOS, IRF1, RAB27A, RETN, GSTA2, CPD, ITGB4, S100A16, CLEC9A, CSF1, HEBP2, CCR7, ITPKC, TNFRSF9, CTSC, SHROOM3, FABP5, APP, FOXA2, FA2H, PLAAT3, CXADR, IDH1, TFF3, C1QB, EZR, BASP1, JCHAIN, ACTG1, AGPAT2, P4HB, MZB1, JUN, PRR13, PRXL2A, IDO1, FGL2, TNS4, LMO7, NR4A1, CA9, PLGRKT, SPATS2, TIFAB, RARRES1, MID1IP1, MCRIP2, CTSL, SOX4, SLAMF7, KRT8, TUBB4B, KLF6, MACC1, S100A8, SLAMF8, CXCL8, MT2A, CD69, IGSF5, ANXA1, PIGR, RAB25, CTSS, TAGLN2, PRKAR2B, MPEG1, FCGR2B, TXNDC5, SLC40A1, CD3E, APLP2, EBI3, KRT18, SAMD9, PRR15L, CDH17, EVA1B, TSPO, TGM2, FCGR3A, MUC1, ANKRD1, SPP1, RAP2A, MAL, MPZL2, SFTA2, IL18BP, C2CD4B, FAM174B, HS3ST1, PLA2G2A, ELF3, CLEC3B, S100A14, TINAGL1, TBC1D4, CXCL16, CDKN2D, CST3, S100A2, LRRK2, CARD9, CTSZ, VSIG2, CLU, TXNIP, SH3BGRL2, GSTT1, GADD45G, ADAM28, PARM1, C3, GPNMB, CD2AP, RHOD, DERL3, PTGIR, GRN, TCF7L2, CTTN, BIN1, AREG, F3, C1QA, CREG1, PECAM1, HTRA1, TCIM, GPRC5A, NFKBIA, MGST1, GPR84, RGS1, GUCY1B1, S100A10, SH3BGRL, IL1B, TSC22D1, DUT, GLUL, CSF2RB, CXCL17, MLPH, TESC, CLDN1, TMEM45B, CXCL10, ANPEP, GPBAR1, STX19, TRIB1, NDRG1, PLAU, GKN1, GNB4, LGALS3, CFD, C1R, VPREB1, HSPA1A, LGALS9, SYNE2, GADD45A, CST6, CCDC88A, MAL2, ISG15, PRSS23, TPM4, CLEC4A, CD52, B4GALT1, KRT19, ANXA10, CD55, ELOVL6, CD74, PXDC1, CEBPD, IL1RN, LMNA, PLAC8, CGN, RIOK3, BAG2, JUP, CAPG, NPC2, LPCAT3, FTH1, MARCKS, PALM2AKAP2, KNG1, DSP, SH3YL1, CXCR6, HES1, STRBP, KCNK1, ITGB6, IL1R2, FABP3, CCL8, CXCL2, SCPEP1, SDC4, GPR183, DUSP2, FOXA1, TNFAIP6, LGALS4, ID3, AHSG, PLBD1, PLA2G7, EPCAM, CCL3, SOD2, TUBA1B, RTN4RL2, CTSW, CAPN5, DSTN, NAAA, ANXA3, COXFA4, IFI30, CTSD, RFLNA, CXCL9, SERPINE1, RGCC, MARCKSL1, CREBL2, SPTSSB, UQCRQ, NPEPPS, LDHA, ANXA2, DAAM1, CXCL3, RAB32, PHLDA1, CFB, RNF144B, S100A9, B3GALT2, EMP3, HMGA1, ATF3, BATF3, ARPC1A, CELA1, PLD4, IL17RC, ETHE1, FTL, KRT7, CCN1, CD14, RARRES2, PGA5, FILIP1L, H2AZ1, CCL4, CAPN2, TLR2, RAB30, FAM234A, ERLN, SERINC2, PRDX5, CCL2, CCL20, CYSTM1, IFIT1, MS4A8, PSAP, TNFRSF12A, TFF1, IQGAP2, RAB11FIP1, BCL2A1, NUPR1, CLTB, RND3, WDFY4

Column: Table_5.xlsx-B_cell-Gene_ID
Caption: Click here for additional data file
Genes (493): HDGF, RAB32, KCNK1, SOD2, LAMB3, CENPF, PLTP, CAPN8, IL4I1, RARRES1, JUN, EMP3, PLPP2, CD69, RCAN1, LYZ, CFP, CD55, NPC2, CCL2, HVCN1, SPTBN1, EHD3, SLC1A5, TJP3, TMEM45B, SPTSSB, FABP5, NR4A1, TAX1BP3, CFI, POU2AF1, CA2, LDHA, CXADR, GCHFR, KRT19, APLP2, SH3BGRL, FOSB, VPREB1, CDKN1A, TCIM, PLLP, CXCL8, OSM, CXCL17, TNFRSF9, CD68, CD3E, NUPR1, ETS2, EPCAM, IL1B, AHNAK, ANXA1, S100A5, CTSC, CRIP1, RAB11FIP1, LIMA1, LGR4, TYROBP, MS4A8, TLR2, ANXA10, IQGAP2, SERINC2, LGALS3, CTSL, RNF144B, TNIP3, GKN1, CST6, GRN, GALNT3, RFLNA, AHSG, CSF1R, TIFAB, SDS, HSPA1A, EAF2, IL7R, SCIMP, SLC40A1, PTGR1, SH3BGRL2, PLK2, ELOVL6, PLA2G2A, TSC22D1, CXCR6, JCHAIN, TRIB1, S100A9, CD19, FTH1, MEFV, GPR84, LMNA, CDKN1C, CSTB, TXNDC5, WARS1, CCL4, IFI6, CIST1, RARRES2, TNFSF15, LAMP1, CD24, SYTL2, FHL2, TNS4, PDLIM1, KNG1, RGS1, BANK1, NLRP3, NFAM1, PRDX5, BLVRB, TSPAN15, PRR13, ID1, CTLA4, LIPA, IDH1, NET1, CREG1, GPRC5A, AK2, BHLHE40, AOAH, CXCL9, NFE2L2, RNASE4, TFF2, NFKBIZ, MACC1, DSTN, SQOR, TCF4, EIF4EBP1, ETHE1, ADAM28, IFIT2, LRRK2, TFF1, HMGB1, CXCL3, ARHGAP21, HBEGF, VSIG1, LRRC25, MUC1, DUSP2, CLTB, GLIPR2, BASP1, FABP7, AFDN, CGN, UPP1, MYC, CFB, ITGA6, HTRA1, GCNT3, SOX4, EGR1, VPREB3, CLDN18, CLEC4E, KLF6, EVPL, AGPAT2, PTX3, PERP, BATF3, RAB25, TAGLN2, ATF3, GARS1, PIGR, SIRPA, TIMP2, CD14, AGR2, CD52, S100A2, ANKRD1, HERPUD1, VNN2, CCL20, CAPG, ANXA2, ISG20, SYNE2, TMEM54, DUSP1, PHLDA1, ICOS, CTSD, CTSB, PLS1, PECAM1, EHD4, C1QC, REXO2, DRAM1, FLNB, SELENOP, CD9, CARD9, CST3, SLC20A1, SPATS2L, ARAF, IER3, PLAU, MARCKS, PSAP, MS4A1, TNFRSF13C, RGCC, KRT7, CTNNA1, CASP6, RTN4RL2, MAL, CXCR4, PGA5, B4GALT1, NPEPPS, ANXA3, TFF3, PIM3, IFIT3, TCIRG1, CCL8, NR1H3, TNFRSF4, CCL3, DSP, SPC24, FOS, CHI3L1, S100A16, NAPSA, IRAG2, CKB, SERPINE1, CAPN2, CD79B, CKMT1A, CLEC6A, GAMT, SGK1, RHOD, PCLAF, LAG3, AIF1, IFNG, GPNMB, BOLA3, SFTA2, SPINT2, PLAAT3, LGALS9, CELA1, ALDH1A1, MAFF, GMNN, SAMD9, NAAA, CYCS, BRI3, BAIAP2L1, IL17A, CCL5, BCL2L14, NKG7, CTSS, ERLN, GZMA, LGMN, TNFRSF18, RND3, CXXC5, SLC44A4, S100A14, ACP5, FKBP11, CCR7, FILIP1L, IDO1, SGK2, TPM4, MLPH, CD2AP, FTL, LTB, SERPINH1, PLD4, MARCKSL1, PCNA, CTTN, CAPN5, ITGB4, PLP2, LMO7, TFPI2, PLSCR2, SPP1, BAG3, NDRG1, ARHGAP5, S100A13, IL17RC, CLEC3B, GSTA2, BCL2L15, CITED4, BCAS1, MT2A, TSPAN1, IFIT1, ELF3, FCRLA, CTSW, CYSTM1, VIM, S100A10, MYO6, ACTG1, TXN, MEF2C, PRXL2A, PXDC1, ISG15, PEPD, IL1RN, TNFRSF12A, NFKBIA, RASEF, ASRGL1, BPI, PDZK1IP1, CDKN2D, CD74, IL1A, ITPKC, FMN1, CD83, IL2RA, SAA2, CD40, C1QA, ADAM10, FCGR3A, IGSF5, CCND2, EHF, GHRL, TENT5A, FABP3, BLNK, BAG2, MDH1, WDFY4, EXPH5, RIOK3, TXNIP, CLEC4A, BCL2A1, RAP2B, CDH1, ADA, SDC4, CPD, FGL2, PLAC8, TUBA1B, ERRFI1, S100A4, AREG, CREB3L1, IER2, CLU, LGALS4, JUP, MX2, BZW2, MGST2, VCL, XCL2, ATP1B1, F3, TSPO, CXCL16, KRT18, CXCL2, PLAUR, WFDC2, ICAM1, HEBP2, CEBPD, TNFRSF13B, THBS1, SEC11C, CLDN4, C1QB, KLF4, TNF, ATP6AP1, CTSZ, PRSS23, P4HB, TOP2A, LRRC1, ATP5MC1, GPR183, LMO2, FDPS, ASGR2, EPHA2, S100A8, SRGN, TNFRSF21, MID1IP1, HSPB1, PSMB5, DERL3, CFD, NREP, MGST1, CLCA1, JUNB, F11R, ITGB6, KLF5, MCRIP2, BTK, RGS10, C3, RETN, GKN2, CCND1, FAM234A, SCPEP1, ZFP36, HOPX, MAL2, ANXA4, TMPRSS2, UQCRQ, ALAS1, RAP2A, SPIB, LY75, H2AZ1, STARD10, TGM2, PRR15L, FAM174B, S100A12, ZNFX1, TCF7L2, VSIG2, MGST3, UGCG, GLUL, TNFAIP6, C2CD4B, BHLHE41, UBE2C, PLEK, FCER1G, STX19, SMC2, CR2, HMOX1, GADD45A, SH3YL1, CXCR5, RGS16, CYC1, CSF1, KRT8, MZB1, NOSTRIN

Column: Table_5.xlsx-Granulocyte-Gene_ID
Caption: Click here for additional data file
Genes (502): TESC, LMNB1, CD8A, SLC40A1, CPD, H1-2, LIMA1, CKS2, HMGB2, CTSH, NOXO1, GAN, BHLHE40, S100A9, CFP, FGL2, FOSB, NKG7, AGR2, TSC22D2, MLPH, IFNG, CXCL10, F3, ADAM28, VPREB3, RAP2A, KLF5, LDHB, CAPN8, HS3ST1, PRDX5, DSP, CD3E, TSC22D1, TPM1, ICOS, CST3, MCRIP2, TLR2, HMGB1, CAPN2, RCAN1, BAIAP2L1, RGS1, ATP1B1, RHOD, CSF1, CTSS, CSTB, UGCG, ERLN, MARCKS, PGA5, IRF6, C5AR1, INSIG1, NASP, CTSC, PLP2, MX2, GLIPR2, SQLE, PLA2G7, PRR15L, IL7R, PDZK1IP1, IRAG2, CELA1, ICAM1, BCL2L15, PLEK, CSF1R, CTSV, S100A5, SMIM5, DUSP10, IRF1, PECAM1, TCIM, GHRL, MIS18BP1, CYSRT1, SLC44A4, HSPH1, CYSTM1, LIPA, HTATIP2, DUSP2, STARD10, OSM, CDH17, SQOR, ARHGAP18, CD86, CXCL3, XCL2, PIM3, RNASE6, TIMM8A, PLS1, NR1H3, KRT8, PLSCR2, MGST3, UBE2C, CXCL2, IQGAP2, UPP1, EPHA2, CTSW, SYNE2, RGS10, RETN, LGALS1, GPR84, AHNAK, LGALS9, CFD, QPRT, MDH1, ANXA10, AIF1, CXCR6, STMN1, HMGCS1, PDLIM4, EIF5A2, AK1, MARCKSL1, SIRPA, CD68, SLC16A1, NIPSNAP2, TSTD1, GPNMB, FOS, CHP1, BPI, HBEGF, ARAF, TOP2A, ID1, DUSP6, PGC, PALM2AKAP2, UBALD2, ASGR2, IER2, CCL20, TPX2, CTLA4, CNN3, SFTA2, FABP7, GCHFR, CD40, ALDH1A1, H1-4, CLEC4A, ITPKC, CD74, RNASE4, PLK2, LMO7, GARS1, SLC5A1, CCNG1, CCL8, CTSL, LMNA, HEBP2, S100A4, SH3YL1, KRT7, TNIP3, IL17A, PLGRKT, LGR4, CRIP1, KLF10, AVPI1, NCF4, CFB, LDHA, CCL3, BASP1, CD52, ZFP36, MYZAP, CLEC6A, GPR183, C1QBP, TSPAN1, C1QA, KCNK1, FTL, CLEC4E, WFDC2, HSPB1, S100A12, RNF144B, CD55, PCNA, MT1E, TMEM92, BCAT2, GKN2, TNNI3, PCLAF, SMC2, CCND2, IL1RN, S100A13, TNF, CD69, RAP2B, VNN2, NDUFS7, KRT19, FDPS, BOLA3, LRRK2, SH3BGRL2, ITGB6, HPGD, PRSS23, LPCAT3, NOSTRIN, PLBD1, ZNFX1, TAGAP, BRCA2, ARPC1A, DERL3, SPP1, SNX1, ISG20, FCGR3A, COXFA4, CKB, BCAS1, CAPN5, SDS, PLTP, TXNDC17, TNS4, SCPEP1, APLP2, CSRP2, PLEKHB1, TOMM5, S100A10, GADD45A, ETS2, SPTBN1, TAMALIN, JUP, ADAM10, CENPF, RARRES1, AREG, CLDN18, SLC25A5, ALDH3B1, TFF3, IFIT2, CCL5, EMP3, ARHGAP21, CLIC1, SAA2, SPC24, SERPINE1, BATF2, LAMP1, CXCR4, COX7A2, HOOK1, TMPO, TNFAIP6, PLAU, PLA2G2A, TGFBI, TNFRSF9, ANKRD1, CYP51A1, EVPL, IFI6, TIMP2, UQCRQ, NDUFS1, SGK1, CD99, SELENOP, CLCA1, RHOC, EGR1, CHI3L1, C17orf58, IL10, CLEC3B, CBLIF, MGST1, CA9, SYTL2, FKBP11, GRN, FAM234A, MAPK13, REXO2, CDH1, ACP5, IL1B, RAB11FIP2, TKT, VIM, ID3, C1GALT1, VSIG2, VPREB1, TFF2, CLDN4, MUC1, CD14, NPEPPS, CTSD, TSPAN4, ATP5MC1, NFKBIZ, PSAP, NFAM1, SLC25A4, VSIG1, LGALS3, JUNB, CAPG, LAG3, GLUL, CGN, TXNIP, PPP1R1A, IFIT1, CKMT1A, NCF1, IFRD2, TNFRSF18, LYZ, IL4I1, RGCC, GOLM1, ATF3, SPINT2, SGK2, SLC20A1, TSPO, NAAA, BTG2, GIPC2, MTUS1, GADD45G, RGS18, EVA1B, TMEM125, EXPH5, SPATS2, ANXA3, CD9, CDKN1A, GKN1, FAM241B, GAMT, TCF7L2, CYC1, IDO1, ELOVL6, TFF1, PCYT2, PA2G4, TFPI2, TMEM54, CCL2, SNX10, GZMA, HOPX, LTB, SH3BGRL, TNFRSF4, GCNT3, RARRES2, PTX3, CXCL9, ETHE1, ATP4B, LAP3, CDC42EP1, IFI30, KNG1, CST6, RAB25, IL20RA, ISOC1, DRAM1, LBH, CD83, ANXA1, ERO1A, TNFRSF12A, FABP3, TRIB1, CA2, CYBB, SMC4, CXCL8, LAMB3, TNFRSF13B, ACSS1, NPC2, C1QB, C1QC, CREG1, CDKN1C, PTGR1, TXNDC5, TYROBP, HSPA1A, FNBP1L, BATF3, SDC4, HVCN1, PRR13, NLRP3, CTSZ, TXN, IDH2, TAX1BP3, SAMD9, NFKBIA, ISG15, JUN, MZB1, CEBPD, GMNN, PYCARD, PLAUR, IL2RA, CXCL16, CCL4, IFIT3, IL1A, PIGR, HERPUD1, TPM4, MS4A8, DNASE2, BCL2A1, RSAD2, KRT18, MEFV, HMOX1, VCL, FAM162A, FCER1G, MT2A, ATP5F1A, KRT10, H2AZ1, CTSB, CD24, LGALS4, APOE, KLF4, LRRC25, METRNL, SOD2, SEC11C, FLNB, GOT2, KLF6, S100A8, CENPE, KHK, JCHAIN, FABP5, ITPK1, TSPAN15, BLVRB, S100A14, BCL2L14, ITGA6, P4HB, IER3, APP, ATP4A, CFI, MAFG, FMN1, SRGN, XDH, TCIRG1, DUSP1, SLC1A5

Column: Table_5.xlsx-Basophil-Gene_ID
Caption: Click here for additional data file
Genes (458): PEPD, ANKRD1, PSAP, C1QB, CXCR6, FAM162A, CAPG, BCL2A1, LMO7, UBALD2, CXCL16, NFKBIZ, LAG3, ELF3, GHRL, PLAU, LGR4, PLSCR2, BCL2L14, ASGR2, MAL2, TXNIP, TNFRSF18, TOMM5, KNG1, SDR16C5, LPCAT3, EZR, HMOX1, RNASE4, SH3BGRL, ALOX5AP, S100A10, SPTSSB, GNG11, MARCKS, PGA5, ATP8B1, VSIG1, ALDH1A1, HOPX, KRT19, LTC4S, CYC1, TPSB2, GZMA, AGPAT2, CSF2, DAAM1, MS4A2, VIPR2, TESC, MACC1, SOD2, GLIPR2, CST3, FCER1A, S100A12, GPNMB, CCL5, NFAM1, LTB, SMAGP, CD2AP, ENC1, IQGAP2, C5AR1, UBE2S, CAPN5, IL7R, HDC, SERPINH1, NFKBIA, TYROBP, LAMB3, PRR15L, CLCA1, AGR2, BZW2, BGLAP, CIST1, PLTP, MAL, BTK, VSIG2, GALNT12, IL1RN, FOXA1, MCM4, RHOD, ACTG1, PLEK, LMNA, TNFAIP6, LGALS4, GZMB, LTB4R, LMNB1, TFF2, FN1, CYCS, JUN, CTSL, PDE4A, LAMP1, KRT8, TUBB6, NCF4, HEBP2, BASP1, LIPA, SAMD9, CD99, MALL, CKS2, SYTL2, FMN1, APP, NDRG1, NKG7, CCL3, TMCC3, PALM2AKAP2, GATA1, DSP, ECM1, RGCC, MSMO1, CLTB, EMILIN2, ATF3, ERRFI1, ANXA2, RAP2B, S100A4, HVCN1, KLF10, IL1B, VPREB1, GKN1, MX2, SPINT2, SLC44A4, FABP3, LOXL1, PLA2G7, PHGDH, MS4A8, EXPH5, TSC22D1, KRT7, ADAM28, CCL4, DUSP1, CTSC, IFIT2, TUBA1B, S100A9, VCL, CD3E, FAM174B, CRIP1, SLAMF7, SYNE2, TAGLN2, CYSTM1, AREG, IDO1, ISG15, RFLNA, TNFRSF13B, XDH, ERLN, NUPR1, IGFBP3, ARHGAP5, KCNQ1, ITPKC, GOLM1, TPM4, AOAH, SDC4, TXNDC5, BRI3, BCAS1, UGCG, GATA2, TENT5A, FOSB, TNS4, ALAS1, CD14, TSPAN1, B4GALT1, SRGN, NASP, APOE, TCF7, ID3, CLEC4E, TSPAN15, AHSG, TFF3, KLF4, KRTCAP3, PLS1, FABP5, ZFP36, CXCR4, HMGB1, KCNK1, MT2A, EVPL, TSPAN3, GSTA2, BLVRB, JCHAIN, RNASE6, SPTBN1, SCIN, PIGR, LAMB1, PSMB5, C1QC, ATP5MC1, FOS, CCND1, CA9, IRF1, AHNAK, GKN2, CD74, EGR1, EMP1, ITGB6, NAAA, CXADR, RAB32, KRT18, AFDN, UBE2C, GCSAML, CXCL10, GPR84, THBS1, S100A16, ELOVL6, SLC7A8, IL17RC, CD68, PRR13, WARS1, SCPEP1, EHF, DERL3, PCNA, TGM2, CENPF, NCF1, IER2, ADA, RGS1, JUP, PRSS23, PRDX5, SERPINB6, PRAG1, TCF7L2, HPGD, TMEM45B, ATP1B1, PLGRKT, FABP7, CTSZ, HRH4, ANXA3, ISG20, ITPK1, DNASE2, REXO2, NOSTRIN, DUT, MAGI3, CTNNA1, S100A14, HSPB1, PMP22, IL22, FHL2, CTSW, CD9, MX1, IER3, EPCAM, SH3BGRL2, PDZK1IP1, SPATS2, CLDN4, MCRIP2, WFDC2, GPM6A, S100A13, FOXA2, CTSD, GNLY, DUSP6, TPX2, CLEC6A, SFTA2, NOCT, CD55, DTX1, CAPN8, IL1A, ANXA1, LMO2, TCIM, CCL20, CXXC5, APLP2, IL33R, BHLHE40, GPRC5A, TNFSF15, TUBA1A, BIN1, ARAF, ID1, LAP3, XCL2, CREG1, TNF, CCL2, CA2, SPP1, HS3ST1, CLDN18, SLC20A1, COXFA4, GCNT3, ITGB4, SPTA1, TNFRSF12A, CFI, LGALS3, CAMK2D, FTL, IGSF5, MZB1, CST6, IL4I1, JUNB, HMGCS1, LGMN, CLEC3B, PTGS2, GAMT, TNFRSF9, ACP5, MISP, GCLM, P4HB, CTSH, CTLA4, PLIN2, FTH1, CXCL8, IFNG, S100A2, TUBB4B, RARRES2, CFB, CDKN1A, MUC1, ETHE1, S100A5, MAFG, PDK4, CEBPD, ERO1A, CSTB, CGN, C1QBP, MSX1, CFD, PCLAF, ASRGL1, METRNL, CCDC88A, CCL8, TXN, VPREB3, GRN, TJP3, TSTD1, TH, HSPA1A, DHRS9, HMGB2, IL4, RAP2A, LYZ, CXCL3, AIF1, S100A8, EBI3, C1QA, MGST1, PTGS1, DSTN, KLF6, CKMT1A, STX19, ANXA10, TXNDC17, VIM, LGALS9, MARCKSL1, TFPI2, DZIP1, CXCL9, PDLIM1, PTX3, MID1IP1, MANSC1, CLEC4A, NLRP3, CSF1, CCNG1, LIMA1, TFF1, WEE1, RARRES1, RIOK3, TMEM54, PKIB, FCGR2B, GADD45A, LRRC1, MGST2, CELA1, BAIAP2L1, GAN, STARD10, SQOR, SERPINE1, IKZF2, CD24, PLAAT3, KIT, CXCL17, SAA2, CLU, TMEM207, CKB, PLAC8, SOX4, RGS18

Column: Table_5.xlsx-Tuft-Gene_ID
Caption: Click here for additional data file
Genes (515): CLEC3B, SERPINA1, IRAG2, BZW2, RHOU, MZB1, MAP2, MYC, FGL2, CALHM6, RIOK3, SNORC, IL10, VIL1, CFP, FTH1, PGA5, ICOS, PHGDH, RAB11FIP1, SPON2, TXNDC5, FBXO32, IL1B, GCLM, TM7SF2, ID1, CITED4, CCL3, IL1RN, FOSB, CTSV, LDHA, CKB, DDR1, PSAP, MDK, MANSC1, SOD2, CTNNA1, SNX10, GPR183, CELA1, ASCL2, PLPP2, NPDC1, PLA2G2A, DUT, AGPAT2, KHK, ANXA3, S100A5, NLRP3, PCNA, OSM, IFIT2, DSP, IL22, IL17RB, FCGR3A, CREG1, SDR16C5, CD2AP, MAFA, FOS, NAAA, S100A9, GPNMB, CASP6, KHNYN, C1R, TAMALIN, LGR4, CXCL9, LIMA1, KLF3, MARCKS, LYZ, LGALS1, F11R, LZTS1, SPC24, STX19, ARL11, APP, LTC4S, KLF5, HBEGF, GPR84, CD83, TSC22D2, ATP5MC1, CHI3L1, KLF10, CXCL10, GSTA2, TKT, FAM174B, CTSL, AIF1, MAGI3, PLLP, VSIG1, SOX4, TRIM2, POU2AF3, SLC40A1, S100A14, ETHE1, BRI3, NCF4, PDLIM1, QPRT, MATN4, SH3BGRL2, PGC, CLEC4A, SYNE2, PPP2R3A, MUC13, RAP2B, EGR1, UBE2C, SPTBN1, CENPF, CLCA1, CYCS, TGFBI, GCHFR, PRKAR2B, FBLIM1, CXCR4, PTGS1, CTLA4, CYSTM1, HES1, CDH1, TLR2, C2CD4B, JUP, MGST1, EVPL, PAWR, LMO2, C1QC, RAB32, SLC16A7, TYROBP, RAB11FIP2, FDPS, UGCG, RGS10, FBP1, GLUL, BLVRB, LGALS3, FTL, GLIPR2, TAGAP, BASP1, CD74, ANXA10, CXCL17, CEBPD, RFLNA, RANBP1, TNFRSF12A, RASSF7, FOXA1, OVOL2, KNG1, DSG2, MAL2, LAG3, MECOM, BCL2A1, CTTN, CPD, CTSH, SCIN, CFD, IL1A, CTSZ, ALOX5, FOXA2, TSPAN3, TUBA1B, IFNG, NET1, SLC25A5, FNBP1L, CD52, STMN1, HMGB2, ENPP4, RELL1, VSIG2, LGMN, NR4A1, HVCN1, ITGA6, FABP5, NIPSNAP2, RSAD2, CDHR2, CYBB, CLEC6A, CD69, CAPN5, PLEK, CD3E, ID3, HNF4G, RGS13, RND3, GRTP1, CTSW, PTX3, DUSP2, EPCAM, DERL3, ICAM1, SAMD9, CCL5, P4HA2, CCND2, PTPRF, CXCL16, HERPUD1, MAFG, TFF1, RAP2A, TESC, RGCC, PLAUR, BICDL2, IL4I1, CD24, EHF, PLSCR2, SST, FDFT1, SERINC2, CXADR, KCNK1, GADD45A, STRBP, MAFF, LPCAT3, HOXA3, CCL4, RARRES1, ARAF, GALNT5, CCL8, ISG15, MT2A, TSPAN1, NDUFS7, XDH, ERRFI1, IGFBP2, CXCL3, LTB, CXXC5, SMAD1, DUSP1, F3, NFAM1, AHSG, ATF3, IER2, IL7R, KCNF1, HEPACAM2, EPHA2, SPTSSB, NHSL1, CCL20, TSPAN6, TCF7L2, CLEC4E, TNFRSF13B, TPX2, TMEM45B, GZMA, BATF3, S100A12, IER3, CAPN2, PIK3C2G, MAL, EMP3, SLC2A1, CLU, PDGFA, EHD4, IRF7, TJP2, SYNE4, C1QA, C5AR1, LTF, SPATS2L, S1PR1, AFDN, PCP4, ITGB6, ELF3, ANXA4, CTSB, HSPB1, H2BC18, CCL25, SELL, SGK1, S100A13, GSN, JUNB, CD68, CNN3, CST3, BMX, HMGCS1, CSF1, CBS, ASRGL1, TUFT1, GARIN4, HMX2, ARHGAP18, FAM20C, SPIB, KRT7, SRGN, H1-4, KRT18, CST6, FABP3, GIPC2, ISG20, DAAM1, CXCR6, DNASE2, PHLDA1, CLIC1, LBH, CSF1R, EZR, SPP1, SDC3, TGM2, ERBB3, KRTCAP3, HSPH1, RAB25, BTG2, KCNQ1, VIM, AVIL, VPREB1, ARHGAP5, HS3ST1, ACP5, BHLHE40, TNFSF15, ALOX5AP, KIT, CD86, SERPINE1, ADA, GNG13, EPS8, GPSM2, PLK2, NCF1, ISOC1, TNFRSF9, RHOD, MEFV, FKBP11, GKN2, AKR1C4, CAPN8, ANK3, FMN1, CD99, PLPP3, GADD45G, CLDN4, GHRL, TMPO, CSF3R, NPC2, VNN2, AGR2, SAA2, CDC42EP1, EPN2, DUSP6, ENC1, TCIM, CSTB, SELENOM, CTSS, FKBP4, PLEKHB1, LMO7, LIPA, SHROOM3, EME2, ANKRD1, FCER1G, BRCA2, PLAC8, HOPX, PLBD1, PLTP, CXCL2, PLAU, TNFRSF18, KRT23, JCHAIN, MXD3, CYC1, RGS1, CKMT1A, CTSC, HOOK1, IFIT3, ATP8B1, IQGAP2, SMAGP, MSMO1, GAMT, NOSTRIN, LAMP1, DAB2, CRIP1, BCL2L14, PLA2G7, SDC4, EPHB1, CIST1, ASGR2, JUN, KLF4, LMNB1, ACTG1, TSPO, C1S, SCPEP1, PRR13, ARHGEF28, NFKBIA, IL17A, SPINT2, KRT10, LRRC25, PECAM1, RETN, C1QBP, SMC2, IFIT1, IFI30, TNFRSF21, AKAP1, BPI, METRNL, PERP, UPP1, ATP6AP1, TNFAIP6, C1QB, AP1M2, GRN, S100A4, WARS1, CXCL8, ATP5F1A, FABP7, PLP2, STARD10, HSPA1A, PA2G4, HMOX1, SLC1A5, CAMK2D, ALDH2, PYCARD, MX2, VPREB3, ERLN, S100A8, GKN1, HTRA1, NKG7, TNS4, SH3YL1, CD14, CKAP4, KCTD20, PKIB, UQCRQ, KRT8, IL1R2, TFF2, TIFAB, CA2, TPM1, RASEF, SH2D7, TBXAS1, ITGB4, CEACAM1

Column: Table_5.xlsx-ECL-Gene_ID
Caption: Click here for additional data file
Genes (579): CLDN18, PSMB5, CDKN1A, IL22, LGALS9, CD74, SPTBN1, CHI3L1, MACC1, S100A5, BIN1, FAM241B, CREG1, JUN, S100A12, BTG2, CEACAM1, HMGCS1, ARHGAP24, C1QB, FTL, LGALS3, NCF1, FDPS, ASGR2, PLAUR, C1QA, GKN2, RUNX1T1, BATF3, RIOK3, CLEC4A, GNG12, HMGB2, CYC1, HOPX, CYSTM1, NLRP3, SQOR, VCL, FOS, S100A9, ACP5, CFD, TMEM151B, VSIG1, HBEGF, AGR2, LTA4H, KRT20, PDGFA, EPCAM, SH3BGRL, CA9, NDRG2, SPP1, ANXA10, TKT, AK2, TMCC3, UPP1, CD99, PTX3, ANXA3, EGR1, CD4, GLUL, PLAU, GPR84, CKB, ATP8B1, HS3ST1, ITGB4, RHPN2, SPC24, CTSH, ZNFX1, CSTB, ALAS1, SPATS2, KRT8, SYTL2, GLIPR2, ATP6AP1, CRIP1, PLS1, HSPB8, ICOS, S100A8, SYNE4, TUBA1A, NR4A1, CENPF, NFKBIA, MSH6, TFF2, CAMK2B, XCL2, LMNB1, PCNA, DNASE2, RORC, ETS2, ARHGAP29, IFIT3, BLVRB, CTSV, RGS1, CLCA1, ISG15, STRBP, MS4A8, TNFAIP6, SOX4, GCNT3, CKS2, GOT2, EXPH5, RAP2B, MCRIP2, RARRES1, IRF6, STMN1, SPATS2L, EZR, TTR, KNG1, EMP3, FOXA2, TXN, CYBB, SLC7A8, HVCN1, RANBP1, CTSC, SDC4, BOK, CXCL10, SMC4, FMN1, EPHX1, IFIT1, CD69, LGALS1, ADA, GSN, CTSB, DNAJC12, RNF144B, TFPI2, LYZ, CTSL, TNS4, SERPINH1, BAMBI, PLAAT3, P4HB, CD52, TM4SF4, LMCD1, CSF3R, VPREB1, RAB11FIP1, BMP2, CKMT1A, AHNAK, PRDX5, CSF1R, ELAVL4, BOLA3, S100A2, KRT7, TXNIP, CLDN3, CARTPT, BASP1, CDKN1C, MYO10, CD2AP, KLF10, RFLNA, HTRA1, PEPD, TNF, SMAGP, TNFSF15, NAAA, SERPINA1, PRKAR2B, CEBPD, SLC16A1, TFF1, HSPB1, MBOAT4, CRTAC1, GZMA, CD86, CCL3, IRAG2, ENHO, TYROBP, PKIB, ASRGL1, PAM, RGCC, TPM4, C1QC, VNN2, EHF, AHCYL2, TMEM125, NTNG2, SLC40A1, SLC35F3, EVPL, CCL8, SEC11C, ALDH1A1, GCG, ID3, FABP7, ESRP1, IL1B, TOMM5, TNFRSF4, GIPC2, RGS10, MGST1, CSF1, KHNYN, GRIA3, CA2, UQCRQ, SH3BGRL2, PLBD1, AKAP4, HEBP2, EIF6, AREG, THBS1, XDH, IL7R, KRT18, PLGRKT, CTSZ, SELENOP, UCHL1, BCAS1, ITGB6, FXYD6, NPDC1, SCG3, GPX3, PECAM1, FAM162A, ANKRD1, ATP5MC1, HSPH1, TCF4, EPHA2, CENPW, RNASE6, RIMBP2, CNN3, TNFRSF18, SLC25A5, MANSC1, IL10, NKG7, FTH1, TMEM98, PA2G4, ELOVL6, SCG5, UBALD2, GCLM, CDKN2D, BCL2L14, ATP1B1, ARHGAP18, KIF21A, CPE, MT2A, IL4I1, CCDC88A, GFRA3, SGK2, CD84, CPD, AOAH, CPM, CXCR6, CLU, S100A13, PLTP, RETN, IL1A, ICAM1, TFF3, ABCC8, KRT19, SMOC2, GPNMB, KDELR3, PIGR, GMDS, TSC22D2, SCPEP1, TCIRG1, RAP2A, MAP2, KPNA2, A1CF, PLEK, NCF4, KRT10, RAB27A, CAPN8, TNFRSF9, MT1E, YBX3, NQO1, S100A10, CXCL8, CTSW, SAA2, PCSK1, COXFA4, PRR13, LGMN, SRGN, FABP5, S100A4, CLEC3B, ERRFI1, MDK, CAMK2D, TOP2A, LGALS2, LRRC8A, TRIB1, PHLDA1, DSP, PCLO, FCGR3A, CALHM6, DRAM1, KLF6, HAMP, LRRC25, MSMO1, CITED4, ATF3, MEFV, ANK3, NDRG1, GLO1, C1QBP, C5AR1, ITGA6, HEPACAM2, CCDC34, SOD2, ITPKC, VIM, TJP3, FA2H, LGALS4, RHOC, SERPINE1, CXCL17, F10, CLEC6A, C17orf58, COL18A1, AVPI1, FRZB, PKIA, PLA2G7, KCNK16, FKBP11, CHGA, NET1, NFAM1, CCL4, CLDN4, MID1IP1, AIF1, TCIM, CLEC4E, HMGA1, CXCL2, PIK3C2G, LPCAT3, CLIC1, CBR1, RESP18, GARIN4, WARS1, CAPN5, CCL5, LSR, SPON2, IFNG, STX19, BPI, BHLHE40, SELL, IL17A, SAMD9, TXNDC5, HDC, IL2RA, ID1, CD68, MZB1, CCL20, BCL2A1, WFDC2, CNRIP1, LAMP1, PLAC8, PIM3, DUSP2, CKAP4, NDUFS7, SNX1, NR1H3, LYPD6B, TNIP3, FBLIM1, TIFAB, PGA5, CST3, PSAP, MAP1B, SERPINF2, C2CD4B, CD9, CFI, TNFRSF13B, KLF5, GRN, VCAN, GSTM3, H1-4, ISL1, TAX1BP3, JUP, JCHAIN, CCKBR, SIRPA, PEG3, CITED1, BCL2L15, CENPE, NUF2, SDS, IER3, CFP, CD83, CCL2, MARVELD3, IL1RN, SMC2, SCG2, GPRC5A, NOSTRIN, SLC1A5, CP, PLK2, TLR2, LXN, CELA1, CENPS, JUNB, IRF1, PCSK1N, ARAF, TSTD1, CXCL16, VSIG2, LIMA1, PCLAF, IFIT2, RASEF, SST, LHX5, ACKR4, VIL1, FBN1, TAGAP, CDH17, FKBP4, GKN1, SCGN, DUT, LTB, CXCL9, SLC44A4, C1GALT1, DERL3, CD36, GCHFR, EPS8, SPTSSB, ARHGAP21, GAMT, IER5L, RAB32, RHOU, NASP, DNASE1L3, FGF14, TSC22D1, CTLA4, PYCARD, NUPR1, AP1M2, OSM, ISG20, S100A14, PDZK1IP1, DNAH7, IDO1, CXCR4, VPREB3, MVD, RCAN1, APOE, F3, MUC1, IER2, CD24, LAG3, LDHA, ANXA2, KLF4, UBE2C, SGK1, TMEM158, BAG3, CAMK2N1, HES1, MT1A, CXCL3, RARRES2, GOLM1, CTSS, NR2F2, CYP51A1, PRR15L, GUCY1B1, H2AZ1, ENDOD1, B3GNT4, CYCS, ARHGAP28, LAMB3, TSPAN1, TSPO, MAL, CAPG, SNX10, BRI3, UBE2S, PLSCR2, FCER1G, STARD10, GHRL, PRSS23, HMOX1, ANXA1, IFI30, ELF3, IL1R2, GPR183, CD3E, DIRAS3

Column: Table_5.xlsx-Endothelial-Gene_ID
Caption: Click here for additional data file
Genes (676): CXCR4, F11R, GZMA, SLC40A1, DCN, ANXA2, COL12A1, IDI1, RFLNA, CCL4, GPNMB, ADM, EXPH5, VSIG1, NUF2, ISG20, LAMB1, MAL, PLAT, TMEM45A, SRPX2, TIMP3, NID2, MZB1, KIF23, CLDN18, SYTL2, IGSF5, TMEM176A, S100A13, ETS2, SLC16A7, METRNL, RAP2A, MDFI, IRF7, TBXAS1, SPTSSB, AIF1, S100A16, ERLN, GADD45A, APOE, TFF1, RASL11A, VPREB1, SH3BGRL, CYCS, PCSK6, C1QB, NKG7, PDLIM1, CAMK2D, LGALS1, RAB25, FBN1, FILIP1L, THBS1, SAA2, SPATS2L, BIRC5, IL1RN, CDKN1A, CYP51A1, DUSP2, MARCKSL1, CCNB1, PLA2G2A, CCL5, DKK3, PCSK5, COL5A2, HAS2, CDH11, DLL4, GNB4, ANXA1, FAM162A, NR2F1, CKMT1A, REXO2, TNFSF13B, JUN, CCN2, BARX1, LUM, MALL, LGALS4, FOSB, CCL8, IDH2, VCAM1, ANXA3, CNN3, UNC5B, ADAMTS4, COL4A6, NCF4, RARRES1, CAPN5, CLU, ARHGAP18, LIMA1, RBPMS, PRR13, PDE4A, NREP, COL18A1, KNSTRN, CD200, PMEPA1, CKAP4, IRF1, EAF2, OLFML2B, GPR84, EHD4, CXCL14, ACKR4, KRTCAP3, KDELR3, ANXA4, SHROOM3, FCER1G, CEACAM1, CPXM1, MMP12, SAMD9, HPGD, F2RL2, RCAN1, TNS4, KIF21A, KLF3, CD99, PLEK, TNFRSF21, LMO7, FGL2, S100A4, UBALD2, POSTN, COL14A1, UPP1, SLC25A5, ICAM1, CXCL11, PCOLCE, GLIPR2, ITGA6, TOMM5, MGST1, TNFRSF4, FMN1, CITED4, CLEC4A, CAVIN3, CXCL9, SERPING1, ISG15, ID1, PLP2, TFF3, ELF3, HTRA3, ELANE, PTX3, BMP2, LTBP1, LTBP4, CD55, KRT10, COX7A2, AREG, PTGES, FAT4, HMGA1, FA2H, CDH17, DUSP6, BATF2, FGF7, COXFA4, ASRGL1, NUPR1, IL17RC, CYC1, IGFBP7, LSR, CALML4, S100A5, CST6, IL1A, KLF5, CD3E, CCDC88A, PLAUR, PRDX5, MPZL2, TSTD1, GMDS, CD52, STX19, GHRL, IL4I1, STARD10, GPX8, SFTA2, ANXA10, PHLDA1, FOXA3, HOXB2, RGCC, GKN2, FABP3, EVPL, CDKN1C, IL7R, AGPAT2, BHLHE41, BMP7, RGS1, MCRIP2, ARAF, CDC42EP1, MEFV, C1QTNF5, SGCE, YBX3, LGALS9, CD74, TSPAN15, CSF3R, CTSV, MXRA8, DRAM1, MAP1A, FOXA1, C1QC, PRR15L, GRN, TUBB6, SLC20A1, WFDC2, SNX10, HES1, GJA1, GADD45G, DERL3, CXCR6, BHLHE40, NR2F2, AXL, BCL2L14, SLC44A4, TFPI, FLNB, CXCL2, SNX1, TMEM45B, SPON1, LYZ, AGR2, NOSTRIN, CDH1, FOXA2, VPREB3, RELL1, COL6A1, TGFBI, ATP1B1, THSD4, CPE, FBL, CCL2, TM4SF1, DLL1, CXCL3, SLPI, CD4, CAPN2, IL1R2, TSPAN1, SRGN, EHD2, NRG1, A2M, CRISPLD1, CAMK2N1, XCL2, FBLN1, LMO2, COL1A1, LAMA4, CKAP2, MT2A, ICOS, BUB1B, IER2, HOXA5, IGFBP6, RHPN2, UQCRQ, MXRA5, CLEC4E, IER5L, LDHA, LBH, CCL20, PDLIM4, SPP1, EPCAM, COL4A1, ZFP36, PDZK1IP1, BCL2A1, EIF4EBP1, STC1, CHI3L1, CD24, OLFML1, CRIM1, CCL3, PITX1, TUBA1A, CEBPD, EMP2, IRAG2, CSRP2, SNAI2, BRI3, IL1B, BAG2, IL17A, MGST3, CXCL17, C1GALT1, SGK2, TES, ATP5MC1, TMCC3, CFD, CDC20, TMEM158, AKR1C4, DTX1, ALDH1A1, TAGAP, ALDH1A2, EZR, TOP2A, COL1A2, SDS, HMGB1, CXCL10, EDNRB, SMAD1, PGC, MUC1, BCL2L15, TMPRSS2, MMP2, GPRC5A, ETHE1, ALOX12, RAB27A, CTSC, FN1, FAM234A, CTLA4, HMOX1, PTN, LIPA, F3, TSC22D2, NID1, IQGAP2, ISLR, TNFRSF12A, C1S, PLS1, RAB34, COL5A1, EGR1, ARF4, IFIT2, RETN, TINAGL1, TIMP2, GAMT, HMGCS1, HS3ST1, PLAU, COL3A1, SMC4, CXCL8, CGN, SQLE, BAMBI, PLPP3, CCND1, FOS, CELA1, MDK, SERPINH1, FSTL1, PLAAT3, PAM, KNG1, LDHB, MGST2, LTA4H, IGFBP2, ANGPTL2, UBE2S, PMP22, LMNA, MLPH, SPARC, KIF2C, PKIB, TMEM61, MX2, TJP3, LRRC8A, SOX4, PTGS1, RIOK3, GDF15, BMP4, PRC1, BOLA3, SELENOP, CXCL5, ALAS1, VEGFC, PRRX2, HOPX, SLC1A5, OSM, MS4A8, LRRN4CL, MX1, MIS18BP1, SLC25A4, COLEC12, ECRG4, NCF1, CDC42EP5, JUNB, CAPN8, CCDC80, PDGFRA, KRT8, TRIOBP, TESC, LTB, IDO1, PLAC9, GSN, IL22, CYBB, CLDN4, DSEL, C3, S100A8, CD69, P4HA2, HSPH1, ANKRD1, TCF21, AHSG, TPM1, DSTN, LOXL2, FNDC5, TSPAN6, TSPO, HERPUD1, MRC2, PRAG1, ACTA2, GCNT3, SCARA5, FOXF1, HSPB8, IL2RA, TNFRSF13B, NOVA1, PTTG1, CFP, PTPRF, CAV1, FTL, APP, FXYD6, BCAS1, KLF6, RNF144B, RAMP2, BATF3, CD86, TCIM, CXADR, ENC1, CTSK, GNG11, EFEMP2, SELENOM, IER3, RND3, GKN1, THY1, FAP, ALDH2, CD83, FHL2, AKAP12, ARHGAP29, C1R, VIM, LRRC1, PGA5, MMP14, TNFRSF6B, DPT, TRIM2, CA9, IGFBP4, ADAM28, CLIC1, TMEM54, CYSTM1, HMMR, H1-4, S100A2, COL4A5, PTGS2, LAG3, LOXL1, NFAM1, FAM20C, TPX2, IGFBP5, AFDN, PLAC8, ALDH1A3, SERINC2, EPS8, HSPB1, RBP4, TMEM176B, CIST1, CLCA1, KRT19, CCN1, RECK, EPN2, CLIC2, S100A12, NFKBIA, CCND2, HSPA1A, TBX3, DSP, IFI6, LAMB3, PDPN, MYC, RHOD, IFNG, WNT5A, SELL, HEBP1, H2AZ1, VSIG2, SPINT2, UBE2C, TIFAB, TNFAIP6, PPP1R14A, EREG, SPON2, HTRA1, PROCR, EHF, VNN2, EVA1B, MYLK, NAAA, ITGB6, PERP, CDK1, PLOD2, FDPS, FABP7, SDC2, QPRT, SEC11C, RAP2B, TGM2, CTSH, RNASE4, COL8A1, TSPAN4, ACTG1, CKB, ASGR2, CA2, ITPKC, MACC1, HOXA3, IGFBP3, TFF2, FADS3, KCTD14, EMP3, PALM2AKAP2, BTG2, TGFB2, FAM149A, RARRES2, APOD, KRT18, LGMN, LMCD1, INHBA, GPR183, KRT7, CCNB2, PECAM1, TMEM190, BMP5, S100A14, TNFRSF18, CASP6, SCPEP1, CALD1, ISL1, STMN1, MID1IP1, EFEMP1, CTSS, ID3, KIF20B, TCF4, PID1, TXNDC5, PIGR, S100A9, PYCARD, CLTB, GALNT3, CENPF, ANPEP, DAB2, DNASE2, ALDH3B1, CLEC3B, PIM3, KCNK1, DNASE1L3, CFI, VCAN, CENPE, CRIP1, JCHAIN, C1QA, TSC22D1, FAM13A, TNF, MANSC1, GSTA2, TYROBP, ARHGAP28, SH3BGRL2
